Paper: PMC5140694
Gene lists read by software from the paper's tables and supplementary files (Rummagene). Names were converted to human gene symbols, whatever the organism studied; row order is not kept.

Column: v1.xml-Table_1-Protein
Genes (13): ALK FGFR1 FGFR2 FGFR3 FLT1 FLT3 FLT4 KDR KIT MET NTRK1 RET ROS1
